Gene lists read by software from the paper's tables and supplementary files (Rummagene). Names were converted to human gene symbols, whatever the organism studied; row order is not kept.

Genes (6): ALCAM ANPEP CD24 CD44 PROM1 THY1
Column: 12885_2015_Article_1297.pdf-2-Unnamed_1

Paper: PMC4396571
